Paper: PMC7557360
Gene lists read by software from the paper's tables and supplementary files (Rummagene). Names were converted to human gene symbols, whatever the organism studied; row order is not kept.

Column: Table_1.XLSX-Relative_protein_survival-Gene_names
Caption: other human milk proteins still present intact after intestinal digestion can be found in **Supplementary Table 1**  Click here for additional data file
Genes (143): VTN TTR NUCB2 S100A8 CNDP2 AHSG MUC4 PLIN3 MUC1 GGT1 ALB CSN1S1 LGALS3BP LTF CSN2 UBA52 AZGP1 YWHAQ LYZ CA6 CEL APOH CCT6A EEF2 LPL SBSN SERPINA3 FABP3 ORM1 SERPINC1 QSOX1 CD36 ENO1 TF UGP2 YWHAE CSN3 MARCKSL1 C3 HP CD81 ACTG1 FGA LRG1 HRNR GAPDH PPIA CXCL2 APOA2 IGLL5 PIGR DSG1 HSPA8 GC APOB STOM ALDOA PLIN2 A1BG SDC4 YWHAB EGF SOSTDC1 CP SERPINA1 FN1 KNG1 NPC2 DSC1 HLA-DRB1 YWHAG APOE CFL1 APOA4 DPYSL2 CLU DPYSL3 NUCB1 BTN1A1 P4HB ITIH4 LDHB SIL1 NHERF1 CST3 SDCBP CD14 CSTA FGB SCP2 EEF1A1 PODXL AKR1A1 RAB18 APOA1 H2AC14 MDH1 ALDH9A1 GSN HSP90B1 YWHAZ SELENBP1 MRC1 ZG16B MFGE8 B4GALT1 GNG12 MATN3 ACTB RNASE4 A2M HSPA5 DEFA3 FSTL1 HSP90AA1 CFB FASN CAMP GLIPR2 ZNF337 GANAB XDH SPP1 TPI1 SLC34A2 LALBA GPRC5B PSAP NPNT PKM CFI IGFBP2 ARF1 B2M ANXA2 HSPA1L VCP PRDX5 S100A9 FABP5 RPS21 THBS1 CHRDL2
